Source: Rummagene, which extracts columns of genes from supplementary tables. Genes are given as human symbols even where the study used another organism, and not in the table's order.

Genes (16): OSBPL2 GAPDH OSBPL1A OSBPL9 OSBPL11 OSBP2 OSBPL7 OSBPL5 OSBPL6 VAPB ATG12 VAPA OSBPL8 OSBPL10 OSBP OSBPL3
Column: KAUP_18_1965711.nxml--qPCR_Primers
Caption: Lipofectamine RNAiMax (Invitrogen, LS13778150) was used according to the manufacturer’s instructions. All siRNA strands (**Table 3**)  siRNA sequencesATG12VAPAVAPBOSBP1OSBP2OSBPL1AOSBPL2OSBPL3OSBPL5OSBPL6OSBPL7-1OSBPL7-2OSBPL8OSBPL9OSBPL10OSBPL11-1OSBPL11-2OSBPL11-3Non-targeting 1Non-targeting 2

Genes (13): VAPA OSBPL9 OSBPL1A VAPB OSBP2 OSBPL10 OSBPL8 OSBP OSBPL6 OSBPL2 OSBPL3 ATG12 OSBPL5
Column: KAUP_18_1965711.nxml--Target

Paper: PMC9196747
